Paper: PMC8050210 (part 1 of 2)
Source: Rummagene, which extracts columns of genes from supplementary tables. Genes are given as human symbols even where the study used another organism, and not in the table's order.

Column: mmc2.xlsx-Signature_11_FigS7K_Hu_tumor_Tr-symbol
Caption: was used (Delacher et al., 2020). When plotting the skin-specific tisTregST2 signature (340 peaks; **Table S1**)  Table S1. ATAC signatures used in this paperThis is an extension of Figure 1, 2, 6, and 7. This table contains peak data for the skin tisTregST2 signature (Figure 1E and 2C), VAT tisTregST2 signature (Figure 1E and S2E), the core tisTregST2 signature (Figure 1E, 2C and S7H), early tisTregST2 precursor signature (Figure 1F and S2E), late tisTregST2 precursor signature (Figure 1F and 2C), colon tisTregST2 signature (Figure S2I), human tissue Treg signature (Figures 6H and 7H), human skin Treg signature (Figure 6I), human fat Treg signature (Figure 6I), human tissue Tfh signature (Figure 7A and 7B) and human tumor Treg signature (Figure S7K). Comparison of Tfh versus tissue Treg signature (Figure S7D)
Genes (685): ABCE1, ABHD6, ABLIM2, ABTB2, ACACA, ACOT9, ACOX3, ACOXL, ACP5, ACTN4, ADAM12, ADAMTS7, ADAT2, ADPRH, ADTRP, AGAP1, AGBL2, AGPAT2, AGRN, AHCYL2, AHDC1, AKAP13, AKAP6, AKIP1, AKIRIN2, AKTIP, ALDH1A2, ALPK2, AMHR2, AMN1, AMZ1, ANKMY1, ANKMY2, ANKRD10, ANKRD11, ANKRD46, ANKRD6, ANKS1A, ANKS1B, ANP32A, ANTKMT, ANTXR2, AP1G1, APOBEC3A, AQP2, ARHGAP26, ARHGAP39, ARHGEF3, ARHGEF7, ARID1B, ARID5B, ARIH1, ARPP19, ASCC2, ASXL1, ATAD1, ATF1, ATG10, ATG5, ATOSA, ATP13A1, ATP5IF1, ATP6V0A1, ATP6V1C2, ATP8B4, ATP9B, ATXN1, ATXN2, AZIN1, BABAM2, BACH1, BAHCC1, BAK1, BANP, BATF, BCL11B, BCL2, BCL3, BCL6, BFSP2, BNIP3, BRD7, BTG1, BTN3A2, BUB3, C12orf42, C1QL1, C1orf21, C2orf92, C7orf25, C7orf57, CA10, CA4, CABLES1, CADM1, CAMK4, CAMKV, CAMTA1, CAP1, CARD16, CARTPT, CAST, CAVIN3, CBX8, CCDC200, CCDC6, CCDC66, CCDC71L, CCDC85C, CCR6, CCR8, CCRL2, CD28, CDC14A, CDC42BPA, CDC42SE2, CDC73, CDH1, CDKAL1, CDKL1, CDKL2, CEACAM4, CELF2, CELF5, CEP192, CFAP70, CFAP73, CHD2, CHRNA6, CHST15, CISD2, CLEC11A, CLEC17A, CLMP, CLNK, CLYBL, CMTM7, CNKSR3, COG6, COL5A1, COMMD3-BMI1, COX10, CPEB4, CPM, CPNE2, CRADD, CRMP1, CRTAP, CRTC3, CRY2, CSDE1, CTLA4, CTNNB1, CTSC, CX3CR1, CXCR5, CYCS, CYP11A1, CYP7B1, CYTH4, CYTL1, DAB1, DAPP1, DCTN5, DESI1, DGAT2, DGCR8, DHRS1, DIO3, DIS3L2, DLGAP2, DMPK, DNAH8, DNAJC18, DOCK2, DOT1L, DPEP2, DPY19L1, DRAM1, DRC9, DSCAML1, DTL, DTNB, DTNBP1, DUSP10, DUSP16, DUSP22, ECEL1, EED, EEPD1, EFCAB14, EHMT1, EIF3J, EML2, ENDOV, ENO4, ENPP3, EPB41L4B, EPHX2, EPS8L1, ERBB4, ERC1, ERCC1, ERI1, ERRFI1, ETS1, ETS2, ETV6, EXD1, EZR, FAM161A, FAM184A, FAM78B, FBLN7, FBXL13, FBXW8, FCHO1, FCRL3, FHAD1, FLNB, FLVCR2, FMN1, FOXL1, FOXN3, FOXO1, FRMD4B, FUT8, FYCO1, GADD45A, GALNT10, GALNT16, GATA5, GBP4, GBP5, GCNT1, GIPR, GJB2, GK, GLB1, GLG1, GLRX, GM2A, GNG12, GNG8, GOT2, GPATCH2L, GPCPD1, GRAMD2B, GRB2, GRK3, GRK4, GRK5, GRM8, GRSF1, GTF2F2, GTF3A, GTF3C6, GTSF1L, GXYLT1, HDAC4, HECW1, HECW2, HERPUD1, HES1, HIP1, HIVEP3, HLCS, HLF, HMGCS1, HNRNPA3, HOATZ, HPGD, HROB, HS3ST3B1, HS3ST4, HTATIP2, HYOU1, ICOS, ICOSLG, IFNL4, IGF2R, IKZF2, IL10RB, IL12A, IL12RB2, IL15RA, IL16, IL17REL, IL19, IL1R1, IL1R2, IL1RAP, IL1RN, IL21R, IL2RA, IL36R, INAFM1, INPP5F, IQGAP3, IRAG1, IRF1, IRF2BPL, IRF4, IRS2, ISCU, ISOC1, ITPK1, ITPR2, JAKMIP1, JAZF1, JDP2, KAT6B, KAZN, KCNC3, KDM2B, KDM4B, KIF13B, KIF1B, KLF6, KLHL22, KLHL3, KRR1, LACTB, LAPTM4B, LAT, LAYN, LCN15, LDLRAD4, LEF1, LFNG, LGMN, LIMA1, LIMS1, LMBR1, LMNB1, LMTK2, LPP, LRIG1, LRP8, LRRC32, LRRC61, LTBP2, LY75, LZTFL1, MAN1A2, MAN1B1, MAP3K14, MAPK1, MAPK14, MAPK1IP1L, MAPK6, MB21D2, MCF2L2, MCHR1, MCM9, MCMBP, MDH2, MED15, MED26, MEGF6, MEOX1, METTL13, METTL27, MEX3D, MFHAS1, MGST2, MOBP, MORC3, MREG, MRTFA, MSI2, MTHFD1L, MVB12B, MYCBPAP, MYH14, MYO16, MYO18B, MYO1E, MYO5C, MYO9B, MYOM1, MYOM2, NAB1, NAPB, NAPG, NAV2, NCK2, NCOA1, NCOA2, NCOR2, NCS1, NDC80, NDFIP1, NDUFA12, NECTIN1, NEDD4L, NEDD9, NEK6, NEURL1, NFKBIA, NIBAN1, NIBAN2, NKX2-2, NME1, NOL4L, NPAT, NPFFR1, NR1H2, NR4A3, NSMCE2, NTM, NUBPL, OAF, OGA, OR10P1, OSBP2, OSBPL3, OTUD7A, PAK4, PALM2AKAP2, PARD6G, PASK, PC, PCBP3, PCED1B, PDE4B, PDIK1L, PDSS1, PFKP, PHACTR2, PHF21B, PHLDA1, PHLPP1, PIP5K1B, PITPNC1, PITPNM2, PLA2G6, PLAAT2, PLB1, PLCG1, PLCL1, PLEC, PLEK, PLEKHB2, PLEKHG1, PLEKHG7, PLEKHM3, PLPP2, PLXNC1, PMAIP1, PMEPA1, PNPLA7, POC1B, POLG, POLI, POMT2, POPDC2, POU2F2, PPA2, PPARGC1A, PPCDC, PPM1G, PPP1CB, PPP1R15A, PPP4R3B, PRDM1, PRDM10, PRDM2, PREX1, PRKAG2, PRKCB, PRKCI, PRKCZ, PRND, PROSER2, PRP4K, PRR5, PRXL2B, PSD, PSD2, PSEN1, PSMF1, PTGES3, PTGFRN, PTGR2, PTPN11, PTPN4, PTPRA, PVALB, QSOX2, RAB11FIP4, RAB43, RABGEF1, RAD23B, RAD51B, RANBP3, RAP1A, RAPGEF6, RAPH1, RASAL1, RASGRF2, RASGRP4, RBX1, RCBTB1, RCOR3, RDH11, RERE, RFT1, RFTN1, RHBDD2, RIMS3, RIPOR2, RLF, RMDN1, RNF114, RNF157, RNF212, RNF213, RPS6KA2, RPS6KA5, RPTOR, RRS1, RSPH1, RYBP, S100A16, SATB1, SCNN1B, SDE2, SDHAF2, SEC14L1, SEC61B, SERPINE1, SESN3, SETBP1, SETD2, SETD7, SGCD, SH3KBP1, SH3PXD2A, SH3RF2, SHB, SHQ1, SIGLEC9, SKAP2, SLC16A1, SLC16A10, SLC19A1, SLC25A17, SLC25A4, SLC27A5, SLC30A6, SLC35G2, SLC41A3, SLC7A10, SLC9A7, SLC9A8, SLX4, SMAP2, SMC2, SMTNL2, SMYD3, SNAPIN, SNED1, SNX10, SOX4, SPAG4, SPATS2L, SPEF2, SPON2, SQSTM1, SREBF1, SREBF2, SSH3, SSTR1, ST3GAL3, ST6GALNAC4, STAM, STARD13, STK38L, STK40, STRIP2, SUMO2, SUPT3H, SUPV3L1, SURF4, SWAP70, SYNDIG1L, TACSTD2, TBC1D1, TBC1D22A, TBC1D4, TBC1D8, TBCEL, TCF20, TCF3, TENT5A, TET2, THADA, THEM5, TIGIT, TIMELESS, TJP2, TLE3, TLE6, TM9SF3, TMCO5A, TMEM161B, TMEM170B, TMEM65, TMEM8B, TMOD1, TMPRSS13, TMPRSS5, TMPRSS6, TMSB10, TNFRSF11A, TNFRSF8, TNFRSF9, TNIP1, TNPO3, TNRC6A, TNS3, TOX2, TPCN2, TPRG1, TRAF2, TRAF3, TRERF1, TRIB1, TRIB2, TRIM2, TRIP11, TRIP12, TRPV3, TTBK1, TTC19, TTC22, TTF2, TULP4, UBAP2, UBR4, UBR5, UHRF2, UMAD1, UQCC1, UQCRC2, USP12, UTP11, VAV3, VDR, VMP1, VOPP1, VPREB1, VTI1A, WASF2, WASHC3, WDR25, WDR7, WIPF2, WIPI1, WNT10A, WNT2B, XPR1, XRCC5, XXYLT1, YIPF6, ZBTB20, ZBTB32, ZC3H12C, ZC3H18, ZC3HAV1, ZDBF2, ZEB1, ZFAND5, ZFP28, ZFP36L1, ZFP62, ZMYM2, ZNF157, ZNF665, ZNF710, ZNF821, ZNRF2, ZRANB3, ZYG11A

Column: mmc2.xlsx-Signature_overlap_Fig_S7D-Hu_tis_Treg_and_Hu_Tfh_and_in-vitro_Tfh-like_Treg
Genes (360): ABHD2, ACOXL, ACTR3, ADAM19, AFAP1, AFF1, AFTPH, AHCYL2, AHR, AKAP13, AKT3, ANAPC1, ANKRD44, ANTXR2, APBB2, ARAP2, ARHGAP18, ARHGAP23, ARHGAP26, ARHGEF12, ARID1B, ARID5A, ARID5B, ARL4C, ARSG, ASH1L, ASXL2, ATG5, ATP9B, ATXN1, ATXN2, AUH, AZIN1, B4GALT5, BANP, BATF, BCOR, BFSP2, BICRAL, BIN1, BLM, BMP8B, BORCS5, BTAF1, BTN3A2, BTRC, C2CD3, C2orf92, CADM1, CAMTA1, CASK, CAST, CBFB, CBLB, CCDC6, CCDC88C, CCDC91, CCND2, CCR3, CD58, CD80, CDH18, CEP152, CFAP91, CGGBP1, CHST11, CLINT1, CLNK, CNKSR3, COG6, COX10, CPEB3, CPM, CPSF6, CRADD, CREM, CSGALNACT1, CSNK1G1, CTLA4, CTSC, CUL3, CXCR4, CYFIP2, DAAM1, DAPP1, DCP1B, DHTKD1, DIAPH2, DLGAP1, DOCK10, DPY19L3, DRC9, DTNB, DTNBP1, DUSP10, DUSP16, DUSP5, DYM, DYNLRB2, EDN1, EED, EIPR1, ELOVL5, ENTPD1, EPC1, EPN2, EPS15, ERP44, ETS1, ETS2, ETV6, ETV7, EXD3, EXT1, FAM107B, FAM13A, FARS2, FBXL13, FBXW7, FBXW8, FGD6, FGGY, FKBP15, FNDC3B, FOXB1, FOXN3, FOXP1, FRMD4B, FUT8, FYCO1, FYN, GALM, GALNT1, GALNT2, GHITM, GLB1, GLG1, GMDS, GPX6, GXYLT2, HBS1L, HDAC4, HECTD4, HECW1, HECW2, HIVEP1, HIVEP3, HLA-DRB5, HLCS, HNRNPLL, HTATIP2, HUWE1, ICOS, IER5, IKZF3, IL10, IL21R, INPP5F, IQGAP1, IRF2, ITGB1, JAK1, JMJD1C, KAT6A, KAT6B, KIF13B, L3MBTL3, LARS2, LAYN, LGALS8, LIMS1, LRIG1, LYST, LYZL2, MAF, MAML2, MAMLD1, MAP3K14, MAP4K3, MAPK10, MAST2, MAST4, MCM9, MCTP1, MCUR1, ME3, MED13L, MFHAS1, MSI2, MTRR, MYO10, MYO1E, MYOF, NAB1, NAMPT, NAP1L1, NAPB, NARS2, NAV2, NCALD, NCOA1, NCOA2, NDUFAF6, NEDD9, NRP1, NSMCE2, NUP153, OSBP2, OSBPL3, OSBPL8, PAK3, PALM2AKAP2, PAM, PARP9, PCCA, PCED1B, PCNX1, PCTP, PDCD1LG2, PDE4B, PDSS1, PEX14, PFKP, PHKA1, PHLPP1, PICALM, PIK3CD, PIP5K1B, PITPNC1, PLB1, PLEKHA7, PLEKHB2, PLEKHG1, POLA1, POLI, POMT2, PPIL4, PRDM1, PREP, PRKCQ, PTP4A2, PTPN1, PTPRJ, QRFPR, RAB27A, RAD51B, RALGPS1, RAP1B, RAPH1, RBPJ, RCSD1, RDX, REEP3, RERE, RET, RFTN1, RGS1, RHOH, RLF, RNF145, RNF38, RNLS, RORA, RPTOR, RUNX1, SAMSN1, SAXO6, SCAF8, SERP2, SERTAD2, SETDB2, SGCD, SGMS1, SH3RF2, SHC4, SIK3, SIRPG, SLC24A1, SLC27A2, SLC35F2, SLX4IP, SMAD3, SMYD3, SNX5, SPATS2L, SPECC1L, SPEN, SPG11, SPIN1, SPON2, SREBF2, SRPK2, SSPN, ST3GAL1, ST8SIA6, STARD7, STAT3, SUPT3H, SV2C, TAB2, TAF1B, TANK, TBC1D31, TBL1XR1, TCF20, TENT5C, TERB2, TET2, TG, THADA, TIAM1, TLE3, TMEM131, TNFAIP3, TNFAIP8, TNFRSF13B, TNFRSF8, TNFRSF9, TNPO3, TOX, TP63, TPRG1, TRERF1, TRIB1, TRIB2, TRIM69, TRPS1, TSHR, TSHZ2, TSPAN5, TULP4, UBAC2, UBASH3B, UBE2H, USP12, USP47, USP48, UST, UTRN, UTS2B, VAV3, VMP1, VOPP1, VTI1A, WDR26, WWC3, WWOX, XDH, XTBD1, YWHAQ, YWHAZ, ZBTB20, ZDHHC18, ZEB1, ZEB2, ZFP36L1, ZNF267, ZNF292, ZNF407, ZNF438

Column: mmc2.xlsx-Signature_overlap_Fig_S7D-Hu_tis_Treg_and_in-vitro_Tfh-like_Treg
Genes (418): ABCA1, ACVR2A, ADAM12, ADARB2, ADGRG2, AGBL1, AGL, AGR3, AIM2, ALPK2, ANKRD12, APAF1, AQP2, ARB2A, ARHGAP12, ARHGEF10, ARHGEF3, ARHGEF4, ARID1A, ARIH1, ASAP1, ATG2B, ATG7, ATP2B2, ATP2C1, ATP6V0A1, AVL9, BABAM2, BARD1, BAZ2B, BCAS1, BCL6, BLTP3A, BMP10, BMP2K, BRIP1, BUB1, BUB3, C1orf21, C7orf33, CA10, CABIN1, CABLES1, CACNA1C, CACNB2, CAMK2D, CAPZA2, CARD18, CARD19, CARD8, CARTPT, CATSPERE, CBY2, CCBE1, CCDC190, CCDC71L, CCNG2, CCR6, CD200R1L, CDC42BPA, CDC42EP3, CDC73, CDK5RAP2, CELF1, CEP20, CFAP20DC, CHD2, CHLSN, CHUK, CLCN3, COPS3, COQ2, CPEB4, CRTC3, CSF2RB, CSMD1, CTNND2, CTTNBP2NL, CUBN, CXCR5, CYB5B, CYTH3, DARS1, DCP2, DDHD1, DDI2, DDIT4L, DDX3X, DDX4, DENND1B, DGKG, DIP2A, DIS3L2, DNAAF9, DNAJB6, DNAJC12, DNAJC5B, DNER, DOK2, DPY19L1, DUSP22, DYNLT3, DZIP3, E2F7, ECI2, EFCAB14, EFNA5, EGFR, EIF2AK2, EIF3H, EML4, ENTHD1, EPHB1, ERC1, ERICH6, ERMN, ESR1, EXOC4, EXOC6B, EYA2, FAF1, FAM124B, FAM161A, FAM174A, FAM78B, FAM9C, FANK1, FAT2, FBXL17, FBXO34, FBXW11, FLI1, FMN1, FNDC3A, FOXL1, GABBR2, GCLC, GIGYF2, GNAQ, GPC6, GPHN, GRM5, GRM8, GSTA4, GTF3A, GXYLT1, HACD1, HDAC9, HLA-DQA1, HMBOX1, HMCN1, HMOX2, HNRNPA3, HOXB1, HS3ST1, HS3ST3B1, HS3ST4, HSDL2, HSPH1, IGF1, IGF2R, IKZF2, IL17REL, IL18R1, IL1R1, IL1R2, IL1RAP, IL23R, INTS2, IRX4, ISOC1, ITGB3, ITPR2, KALRN, KIAA0408, KIRREL3, KLF10, KLF6, KLHL18, KSR1, LCOR, LGR6, LIMD1, LIMK2, LPP, LRGUK, LRIG2, LRP5, LRRC20, LY86, MACF1, MAN1A2, MAP3K1, MAP3K21, MAP4, MAP4K5, MAPK14, MAPK1IP1L, MAPK8, MAPKAP1, MARCKS, MBOAT1, MCF2L2, MCM3AP, MED27, MEMO1, MGST2, MKI67, MKLN1, MOBP, MTCL3, MTHFD1L, MTMR12, MTUS2, MYC, MYO16, MYO18A, MYO5A, MYOM2, MYRIP, NBAS, NCAM1, NCOA3, NEB, NEDD4L, NEIL3, NEK7, NF2, NFATC3, NFYC, NIM1K, NOX3, NPFFR1, NTM, NXPH1, OGDH, ONECUT2, OPCML, OPRM1, OSTF1, OXSR1, PACSIN2, PAK4, PAPOLA, PARP8, PASK, PAX8, PBRM1, PCSK1, PDCL3, PDHX, PEX2, PGM2L1, PHACTR2, PIGK, PIGL, PIK3AP1, PIK3R1, PIP4K2A, PLA1A, PLA2G6, PLCL1, PLCXD2, PLD1, PLEKHM3, PNPO, POC1B, POLN, POPDC2, PPIL1, PPP1CB, PPP1R12B, PPP1R2C, PPP2R2A, PPP2R2B, PPP4R3B, PRKCI, PRNP, PRORP, PRP4K, PSD3, PSMD1, PTCD3, PTDSS1, PTPN4, PUS10, PXDC1, QTGAL, R3HCC1L, R3HDM2, RAB2A, RABGAP1, RALB, RAPGEF2, RASA1, RBBP8, RCL1, REC114, RFC3, RHEB, RIMS3, RIPK1, RNF111, RNMT, RPH3A, RPRD1B, RPS6KA2, RTN4IP1, RYR2, SACS, SAMD12, SAMD3, SAMD4B, SAMD9, SCFD1, SDCCAG8, SEM1, SETBP1, SETD2, SETD7, SGPP1, SIPA1L1, SKAP2, SLC15A4, SLC26A5, SLC30A5, SLC35D4, SLC39A10, SLC41A3, SLCO3A1, SLTM, SMCHD1, SNX16, SNX4, SORL1, SOX7, SPATA13, SPDL1, SPEF2, SPMIP7, SPON1, SPRED2, SRGAP3, ST7, STAC, STAM, STIM2, STK39, STPG1, SUMF1, SYN3, TAB3, TANGO6, TBC1D1, TBC1D14, TBC1D7, TBX20, TDP1, TESK2, TEX13C, TIPARP, TMCO5A, TMEM154, TMEM161B, TMEM270, TMEM50B, TMEM65, TMPRSS5, TMTC2, TMTC4, TNFRSF11A, TNFSF14, TNIP1, TNN, TNRC6A, TOR1AIP1, TPD52, TPMT, TRAPPC9, TRIM2, TRIM71, TRIO, TRIP12, TRPC4AP, TSLIG1, TSLIG3B, TSPAN13, TSPAN17, TTC7B, TUBA1A, U2SURP, UBAP1, UBR2, UGT2B17, USP15, VANGL1, VPS13C, VRK2, WDR1, WDR27, WDR7, WDR70, WEE1, WFDC3, WNT3, ZBTB16, ZC3HAV1, ZC3HC1, ZCCHC7, ZFAND5, ZFHX3, ZKSCAN1, ZNF608, ZNF609, ZNF703, ZNF875, ZNRF2, ZSCAN25

Column: mmc2.xlsx-Signature_overlap_Fig_S7D-Hu_tis_Treg_and_Hu_Tfh
Genes (290): ABHD12, ABHD6, ABLIM2, ACBD6, ACOT9, ACOX3, ADAT2, ADCY3, ADGRG1, ADPRH, ADTRP, AKIRIN2, AKNA, AKTIP, AMN1, ANKDD1B, ANKMY2, ANKRD10, ANKRD11, ANKRD33B, ANKS1B, ANXA6, AP1G1, APBB1IP, ARF6, ARHGAP15, ARHGEF33, ARMC2, ARPP19, ATF7IP, ATXN7L1, AURKA, BAHCC1, BCL2L1, BIRC3, BMAL1, BORCS6, BTG1, BTNL8, CA5A, CAMK1, CAMK4, CAVIN3, CBX8, CCDC141, CCDC85C, CCDC88B, CCN4, CD247, CD70, CD83, CD96, CDC14A, CDC37, CDC42SE2, CDC7, CDCA7, CDH1, CDKL1, CEACAM21, CERS2, CFLAR, CHRDL2, CHRNA6, CHST12, CIMAP1B, CKAP2L, CLEC16A, CNIH1, CRMP1, CT55, CTIF, CTNNB1, CYP7B1, DENND3, DGCR8, DHRS1, DIO3, DLGAP2, DNAJA2, DNAJC18, DNAL1, DOT1L, DSCAML1, DUSP4, EHMT1, EIF2AK3, EML2, EPS8L3, ERCC4, ESR2, FAIM2, FAM167A, FAM53B, FANCA, FLVCR2, FNBP1, FNDC9, FOXM1, FYB1, GATA3, GATA5, GEM, GGA1, GK, GNLY, GRAMD2B, GRK5, GTF2H5, GTSF1L, H3-5, H6PD, HERPUD1, HOATZ, HROB, HSPBP1, HYOU1, ID2, IL12RB2, IL2RB, IPPK, IQGAP3, ISCU, ITGB8, JADE2, JAKMIP1, JAZF1, KAT2B, KIAA0930, KIF14, KLHDC7B, KLK15, KRR1, KRT7, KRT85, LANCL2, LAT, LAX1, LDLRAD4, LGMN, LIMA1, LMCD1, LRRC2, LRRFIP2, LY75, MAP3K8, MAX, MB21D2, MBNL1, MEOX1, METTL8, MIIP, MRPS31, MRPS6, MSH6, MTM1, MYCBPAP, MYEF2, MYH14, MYH9, NCAPG2, NCF4, NCK2, NCOR2, NIBAN1, NINJ2, NKX2-3, NOP58, NR3C1, NR4A3, NRSN2, NUP133, ODC1, PAG1, PARD6G, PARK7, PARP15, PARVB, PDE4A, PELI1, PHLDA1, PIGU, PIK3R5, PLIN3, PMAIP1, POLG, PPCDC, PPM1G, PPP2R5E, PRDM10, PRKAG2, PRKAR1B, PRTFDC1, PTGIS, PTPRA, RAD50, RALGDS, RAP1A, RASGEF1A, RASGRP1, RCOR3, RDH11, RERGL, RGS10, RIN3, RNASEH2B, RUNX2, RUNX3, RXRA, RYBP, RYR1, S1PR2, SARDH, SATB2, SCAMP2, SCARB1, SEC61B, SEPTIN11, SERTAD1, SH3PXD2A, SIAH1, SIAH2, SIRAL2, SLAIN1, SLC1A1, SLC25A19, SLC30A6, SLC47A1, SLC7A10, SLC9A7, SMAP2, SMG6, SMS, SNX9, SOX4, SPPL2A, SPSB1, SPTY2D1, SREBF1, SRGN, SSH1, ST6GALNAC4, ST8SIA4, STIMATE, STK17A, STK40, SUB1, SYNE3, TBC1D4, TBC1D8, TBL1X, TDRD3, TENT4A, TFEB, TFRC, TMEM170B, TNFRSF1B, TNFSF10, TNIP3, TOM1, TOX2, TPCN2, TRAF3, TRIM16, TRIM43B, TSEN15, TTBK1, TTF2, UBE2Z, UHRF2, UMAD1, UQCRB, VANGL2, WASF2, WBP2NL, WNK1, XXYLT1, ZC3H12C, ZC3H12D, ZC3H18, ZDHHC19, ZFP62, ZMIZ1, ZMIZ2, ZMYM2, ZNF217, ZNF490, ZNF831, ZRANB3, ZSWIM4

Column: mmc2.xlsx-Signature_overlap_Fig_S7D-Hu_Tfh_and_in-vitro_Tfh-like_Treg
Genes (462): ABTB3, ACAD11, ACBD3, ACSL3, ACSL4, ACTBL2, ADAMTS17, ADCY7, ADGRV1, AGTPBP1, AK2, AKAP11, AKAP5, ALPK1, ANKRD28, ANKRD55, ANXA2, ANXA5, AOPEP, AP3S2, APOBEC3H, ARHGAP35, ARID2, ARL8B, ARMC8, ARMH1, ARPC2, ARSB, ASB13, ASB7, ASCC1, ATE1, ATF2, ATF6, ATG10, ATP2B4, ATP8A2, ATP8B4, ATP9A, B3GNT2, B4GALT1, BACH1, BACH2, BCAR3, BCAT1, BCL11B, BCL2, BCL2L14, BHLHE40, BLK, BLVRA, BMAL2, BRCA2, BRD10, BTLA, BUB1B, C10orf67, C12orf42, C1QL1, C2CD5, C3orf80, C5orf15, C6orf89, C7orf25, CAMK1D, CAMSAP2, CAND1, CARD11, CARMIL1, CCDC80, CCR5, CD109, CD2, CD200, CD276, CD38, CD44, CD47, CD6, CD9, CDK14, CDK6, CDK8, CDKAL1, CDYL2, CELF2, CENPP, CEP120, CERS6, CFAP126, CHCHD6, CHD7, CHN1, CIP2A, CLDN23, CLIC5, CLN8, CMC1, CMC2, COL6A3, COLGALT2, COPG2, CORO1C, CP, CPD, CPPED1, CRYL1, CSDE1, CSNK1G3, CXCL13, CYTH4, DAB1, DCUN1D3, DGKE, DIP2B, DIXDC1, DNM3, DOCK2, DOCK8, DPP8, DPYSL2, DUSP6, DYNC2I1, EEPD1, EIF4E, ELL, ELMO1, EOGT, EPG5, EPHB3, EPSTI1, ESM1, EVI5, EXOC2, EYA3, FAAH2, FABP5, FAM117A, FAM3C, FASLG, FBXO32, FGD2, FGF2, FILIP1, FLT1, FMOD, FOXK1, FSIP1, FSTL4, FURIN, GAB2, GAK, GALK2, GFOD1, GLCCI1, GLUD2, GOLGA5, GOLGA7, GOLIM4, GPALPP1, GPBP1, GPD2, GPR25, GPRIN3, GRSF1, GTF3C6, HABP4, HECTD2, HERPUD2, HES1, HHEX, HIPK2, HMHB1, HMSD, HORMAD2, HPCAL1, HSD11B1, HSPA12A, ICA1, IFFO2, IFNG, IL21, IL26, IL6R, ILRUN, INPP4B, INTS7, IQGAP2, IRAG2, ITGA2, ITPKB, JAG1, JARID2, JMY, KATNAL1, KCNK5, KCNS2, KCNU1, KCTD12, KCTD17, KIAA0319L, KIAA1217, KLF7, KSR2, LBH, LCLAT1, LCMT1, LDAH, LHFPL6, LMNTD1, LPIN2, LRBA, LRRC28, LRRC71, LRRC8C, LSM14A, MAGI2, MAIP1, MAP3K4, MAP3K5, MAP3K7, MAPKAPK2, MAS1, MBD2, MBP, MCPH1, MDFIC, MED12L, MED15, MEGF11, MEX3B, MIA3, MINPP1, MLLT3, MOSMO, MR1, MRTFA, MSRA, MTA3, MTAP, MTREX, MTSS1, MTUS1, MYB, MYCBP2, MYEOV, MYLIP, MYO18B, MYO6, MYO7A, MYOM1, N4BP1, NBPF20, NCEH1, NCOA6, NDUFV2, NELL2, NEO1, NF1, NFATC2, NFIA, NFKBIZ, NFX1, NHLRC3, NID1, NIN, NLK, NNT, NR5A2, NT5DC1, NUMA1, NUP214, NYX, ORC2, OSR2, OSTN, OTUD1, OTUD7A, PAK2, PARP11, PCBD2, PCBP3, PCNX2, PDE2A, PDE3B, PDE4D, PDE4DIP, PDE7B, PGBD5, PHF21A, PITPNB, PJA2, PLCL2, PM20D2, PPARG, PPARGC1A, PPFIA1, PPP1R16B, PPP1R21, PPP2R5C, PPP3CC, PPP6C, PRAG1, PRKCA, PRKCE, PRLR, PRR5L, PRSS23, PSMA1, PTGER4, PTHLH, PTPN3, PXK, PYGB, PYHIN1, QSER1, RAB3C, RAB3GAP1, RABGAP1L, RAI1, RALGAPA2, RAP2B, RAPGEF6, RASA4, RBM47, RBMS1, RGS3, RHBDD1, RIPOR2, RMI2, RNF216, RNGTT, ROCK2, RRAGD, RSPH3, RTTN, S100A10, S1PR1, SANBR, SATB1, SEC11C, SEL1L3, SEPTIN9, SESN3, SGK1, SGMS2, SGPP2, SH3BP5, SH3RF3, SLAMF8, SLC11A2, SLC1A2, SLC1A4, SLC24A2, SLC24A4, SLC25A46, SLC35D2, SLC35E4, SLC35G2, SLC38A1, SLC39A11, SLC41A2, SLC9A9, SMAD6, SMARCA2, SMARCAD1, SMC3, SMCO4, SMIM15, SMIM20, SMNDC1, SNX29, SPAG1, SPIDR, SPR, SPRY1, SPTAN1, SPTBN1, SRGAP2, SS18, ST6GAL1, ST6GALNAC3, STARD13, STAU2, STK38L, STT3B, STX2, STXBP4, STYXL1, SUFU, SUSD6, SYN2, SYNE2, TATDN2, TBC1D22A, TBC1D2B, TBX19, TBXAS1, TENM3, TGFBI, TGFBR2, TGFBR3, TIAM2, TLL2, TMED8, TMEM178B, TMOD1, TNC, TNFSF11, TNFSF18, TNFSF4, TNPO1, TNR, TNRC6B, TOMM20, TP73, TPK1, TRIM14, TSPAN2, TTC27, TTC7A, TTI1, UBE2D2, UBE2E3, UBE2V1, UBE2W, UBR4, UCK2, ULK4, UNC5CL, UPK1A, USP22, USP3, USP9X, UTP11, VAC14, VASH1, VCL, VSTM2B, WARS1, WDFY1, WDFY2, WDR59, WIPF1, WWTR1, XCL2, XRN1, XYLT1, YPEL2, ZBTB37, ZBTB44, ZBTB7C, ZC3H8, ZDHHC14, ZFP64, ZMPSTE24, ZNF254, ZNF362, ZNF395, ZNRF1, ZPLD1, ZZEF1

Column: mmc2.xlsx-Signature_overlap_Fig_S7D-only_Hu_tis_Treg
Genes (539): ABCA2, ABCC1, ABCE1, ABCG1, ACP5, ACTN4, ACTR2, ADARB1, AGAP1, AGBL2, AGPAT2, AGPAT3, AGPAT4, AGRN, AHDC1, AHRR, ALDH9A1, AMER3, ANKMY1, ANKRD53, AP4E1, AQP3, ARAP3, ARFIP2, ARG2, ARHGAP25, ARHGEF7, ARHGEF9, ARK2N, ARMH3, ART3, ARTN, ASAH2, ASB9, ASF1A, ASXL1, ATF1, ATOSA, ATP1B1, ATP6AP2, ATP6V1G3, ATP8B3, AXIN1, B3GAT3, B4GALT2, BCAS4, BCL2L11, BCL3, BIRC6, BPTF, BRIX1, BTG3, BTG4, C12orf75, C16orf82, C21orf91, C2CD2, C2orf42, C3, CA8, CAMKMT, CAMKV, CAPN11, CAPNS1, CAPSL, CASP1, CASP3, CCDC112, CCDC12, CCDC122, CCDC167, CCL20, CCR4, CCR8, CCRL2, CD34, CD84, CDKL3, CDR2, CELSR3, CEP15, CEP44, CEP55, CFAP70, CFAP95, CHGB, CHSY1, CIITA, CIMAP1C, CLDN4, CLDND1, CLN5, CLSTN1, CMTM3, CNOT12, CNTNAP1, CNTRL, CNTROB, COCH, COL9A2, COMMD1, COPB1, CPLX1, CPNE2, CREB3L2, CREB3L3, CRELD2, CRTAP, CSGALNACT2, CSRNP1, CTNNAL1, CX3CR1, CXorf65, CYP11A1, CYP20A1, CYTL1, DAGLA, DAZAP1, DDC, DDX47, DIPK1A, DLG4, DLG5, DLGAP5, DNAJC13, DRAM1, DRD2, DTL, DUSP29, EFHD2, EIF4E3, ELAVL3, ENDOV, ENO4, EPHX2, EPOP, ERICH1, ERRFI1, ETFB, EZH1, F12, F5, FAM110A, FAM111B, FAM120A, FAM169A, FASTKD3, FBXO48, FHAD1, FLNB, FLYWCH1, FOXK2, FOXO1, FOXP3, FRYL, FTCD, GALC, GARIN4, GCNT1, GDPD2, GFPT2, GGT1, GJA3, GLRA1, GLRA3, GM2A, GNA13, GNG12, GNG7, GPR148, GPR15, GPR55, GRAMD2A, GSN, GSTO1, GTF2F2, GYS1, GZF1, H2AC11, HEATR5B, HERC5, HIP1, HLF, HOXA1, HSPB7, ICOSLG, IFNAR2, IFNL4, IFT27, IKBKE, IL17RB, IL1RN, IL36R, IL6, IL7, INAFM1, IPCEF1, IRAG1, IRAK1, IRAK3, IRF5, ITPR3, JAK2, JUND, KANK3, KANK4, KCNH4, KCNJ12, KCNN4, KCNQ2, KDM2B, KIF11, KIF20B, KIF23, KIF2A, KLF4, KLHL22, KLHL42, KMT2E, LACTB, LACTB2, LAMP2, LASP1, LAT2, LCN15, LCP2, LENG9, LGALS1, LIG3, LMAN1L, LMBR1, LONRF2, LOXL1, LRP8, LRRC8D, LY9, MAML1, MAP3K10, MAP7D3, MAPK6, MARK4, MAT2A, MB, MBTD1, MDH2, MECR, MED16, METRNL, METTL21A, MGAT1, MICALL2, MINDY3, MLEC, MLLT1, MMGT1, MOSPD1, MRPL36, MRPL4, MRPS25, MSX1, MT1F, MT1M, MTG1, MTHFSD, MYD88, MYRF, MZB1, NAA10, NAGA, NCAPD2, NCAPG, NCF1, NCOA7, NDUFB5, NECAB3, NEK10, NEK6, NEURL1, NFE2L2, NFE2L3, NICN1, NIPAL2, NKX2-2, NMBR, NME7, NOD1, NPHP4, NQO2, NR4A1, NRBP2, NSMAF, NTSR1, NUBP1, NUBPL, NUMBL, ODAPH, OGT, OLIG2, OPTN, OSBPL5, OTULIN, OVOL1, P4HA1, PABIR3, PAQR8, PBXIP1, PC, PCIF1, PDCD10, PDCL, PDGFA, PDIK1L, PDZD9, PEG3, PGLYRP2, PIGX, PILRB, PITPNM2, PITRM1, PLA2G4E, PLCD3, PLEC, PLEK, PLEKHA3, PLEKHG6, PLOD1, PLS3, PMCH, PMEPA1, POFUT1, POLD4, POLR1A, POU2F2, POU2F3, PPA2, PPP1R1B, PPP2R2C, PPP3CB, PPP6R2, PRDX4, PREPL, PREX1, PROC, PRPF39, PRR11, PRR5, PRRC2C, PRTG, PSIP1, PTER, PTGS1, PTOV1, PTPN5, PTPRC, PUM1, PUM2, PURB, PVRIG, RAB11B, RAB11FIP1, RAB11FIP4, RAB11FIP5, RAB14, RAB36, RAB39A, RAB3D, RAB8A, RABEPK, RACGAP1, RAD52, RAF1, RALGAPB, RANBP9, RANGRF, RAPGEF1, RASGRF2, RASGRP4, RBMX, REEP2, REL, RERG, RHEX, RMDN1, RNF103-CHMP3, RNF168, RNF19B, RNF212, RPA1, RPS16, RPS6KA5, RPTN, RSBN1, RSPH1, RTKN2, S100A16, S100A6, SAMD9L, SAP30, SCRIB, SDC4, SDK2, SEC14L1, SECTM1, SELL, SEMA3G, SEMA5B, SEMA7A, SFSWAP, SFXN3, SFXN5, SGCB, SH2D3C, SH2D6, SH3KBP1, SHB, SHC3, SHLD1, SHROOM2, SHTN1, SIGLECL1, SKP2, SLAIN2, SLAMF1, SLC10A7, SLC16A1, SLC16A10, SLC1A5, SLC25A38, SLC26A11, SLC27A5, SLC29A1, SLC35F3, SLC35G3, SLC37A2, SLC38A11, SLC66A2, SLC6A6, SLC71A1, SLC7A5, SLC8A2, SLC9A8, SLC9D1, SLCO2B1, SLFN12L, SMAD1, SMCO1, SNRPA, SNX10, SOS2, SP140L, SP4, SPAST, SPOP, SQSTM1, SRD5A3, ST3GAL3, STAG2, STAMBPL1, STX7, SUMO2, SYNDIG1L, SYNJ2, SYT13, SYT15, TACC3, TAGLN2, TAGLN3, TAMM41, TAOK1, TBCE, TCEA1, TCEANC, TCF3, TEF, TEX264, TGM1, THEM5, TIMELESS, TJP3, TK1, TLCD5, TM7SF3, TMCO4, TMED10, TMEM141, TMEM14B, TMEM26, TMEM266, TMPRSS6, TMSB4X, TNFSF15, TOLLIP, TRIM45, TRPV3, TSC22D1, TSHZ3, TSN, TTLL10, TUBB4A, TUBGCP6, TULP2, TXN, UBAP2, UBE4B, UBR5, UEVLD, UGP2, UNC5A, UQCC1, UQCRC2, USP35, UTP14A, UTS2, UXS1, VCPIP1, VPS54, VSIG10L, VTN, WDR35, WIPF2, WNT2B, WSB1, WWC1, XCR1, XKR9, YIPF6, YWHAH, ZBTB38, ZFPM1, ZMYND10, ZNF157, ZNF280C, ZNF331, ZNF367, ZNF710, ZNF782, ZNFX1, ZSCAN10, ZXDB

Column: mmc2.xlsx-Signature_overlap_Fig_S7D-only_Hu_Tfh
Genes (550): ABCB8, ACSL1, ACTA2, ACY1, ADAMTS13, ADAMTS14, ADAP1, ADD3, ADGRB1, ADGRD1, ADGRG5, ADO, AGMAT, AGPAT5, AHNAK, AIP, AJM1, AKR1B1, ALDH3A2, ALOX15B, AMZ1, AMZ2, ANAPC16, ANK1, ANKDD1A, ANKRD46, AOAH, APOBEC3A, APOBEC3B, APOBEC3G, APOLD1, AQP11, ARL3, ARL6IP5, ARRB1, ARRDC2, ASB1, ASB2, ASCL2, ASGR2, ASPSCR1, ATAD1, ATG16L1, ATOX1, ATP2A2, BAG3, BTG2, C11orf58, C8orf89, CA4, CAB39, CAPN14, CARD16, CARS1, CASZ1, CBL, CBR3, CBX7, CCDC13, CCDC146, CCDC197, CCDC57, CCL18, CCL24, CCL3, CCL5, CCN6, CCNI2, CCR7, CD164, CD226, CD244, CD28, CD2BP2, CD59, CDC123, CDC14B, CDC16, CDC42EP5, CDK18, CDKL2, CENPF, CEP135, CEP85L, CERS4, CHRNA1, CHST2, CIDEC, CLEC4M, CLIC3, CLIP1, CLNS1A, CMIP, COA1, COA6, COBL, COMMD3-BMI1, CORO2A, COTL1, COX18, CRACR2A, CREBL2, CROCC, CRTAM, CRYBB1, CSNK1D, CSTF1, CTBS, CTDSPL, CTSB, CTSZ, CTTN, CXXC5, CYP27C1, CYRIB, CYTH1, D2HGDH, DCAKD, DCTN5, DDX24, DENND6B, DGKZ, DGUOK, DIPK1B, DIRAS2, DNM2, DOCK5, DRAXIN, DTHD1, DUSP2, ECEL1, ECSCR, EGLN1, EGR2, EIF3J, EIF4A2, ELAPOR1, ELK1, ELMO2, EMID1, EMP2, EMX2, ENPP3, ENTR1, EPC2, EPHB6, EPS15L1, ERCC5, ERI1, ERMP1, EVA1C, EVC, EXOSC4, FADS2, FAM174B, FAM216B, FAM228B, FAM43A, FAM76B, FARP2, FASTKD5, FBXL16, FBXL8, FCHO1, FGD5, FHIP2A, FMNL1, FRS2, FZD1, FZD6, G0S2, GADD45G, GAL3ST2, GATD3, GBF1, GBP1, GCAT, GDE1, GFI1, GNA12, GNAS, GNG4, GNPDA1, GNRH2, GOLGA4, GPCPD1, GPR132, GPR137B, GPR68, GPT2, GPX4, GRAMD1A, GRAMD4, GRB10, GRB2, GRK2, GRK4, GSDMD, GSE1, GSTM1, GSTM4, GZMB, H1-10, HAVCR1, HAVCR2, HDC, HDIP1, HDLBP, HELZ2, HIVEP2, HMGB2, HMGCL, HMGCS1, HMGN3, HMOX1, HORMAD1, HPSE, HSBP1L1, HSPB1, HTRA1, HTRA2, ICAM1, IER5L, IFNLR1, IGFL3, IKZF1, IKZF4, IL10RA, IL17F, IL40, IL6ST, INAVA, INPP5D, IQSEC1, IRAK2, IRF2BPL, IRF4, ISL2, ITGA9, ITGAL, ITGAM, ITGAX, ITGB2, ITPR1, IZUMO2, JAK3, KAZN, KCNB1, KCNK4, KCNV2, KCTD1, KCTD19, KHNYN, KIAA1671, KIFBP, KLF11, KLHL35, KMT2A, KRT80, KRT86, LBR, LBX2, LCK, LCP1, LFNG, LGALS12, LINGO3, LRRC14, LRRC37B, LRRC3C, LRRC61, LRRC8B, LRRFIP1, LSP1, MACIR, MAL, MANEAL, MAP3K6, MAP7D1, MAPK1, MAPKAPK3, MARK2, MATN4, MCM3, MCMBP, MESD, MFGE8, MGARP, MIB2, MICAL2, MICAL3, MIDEAS, MLF2, MNMIP1, MPRIP, MPZL3, MRC2, MRPS5, MRTO4, MTCL2, MTFP1, MTHFD1, MTIF3, MTX3, MVD, MYBL1, MYL5, MYO1C, MYO1G, MZF1, NAA60, NAP1L4, NBEAL2, NBL1, NCS1, NDC1, NDFIP1, NFATC1, NFIL3, NLRC3, NLRC5, NLRP6, NMUR1, NOD2, NOLC1, NOP14, NOS1AP, NPAT, NPDC1, NPTXR, NSMCE1, NSUN7, NTNG2, NUAK1, NUGGC, NUMB, OAF, OASL, OSM, P2RX5, PBLD, PCGF5, PCYOX1L, PDCD1, PDP2, PEBP4, PECR, PGGT1B, PHF21B, PHLDA2, PHTF2, PIGT, PIK3CG, PILRA, PIMREG, PISD, PLAAT4, PLAT, PLCG1, PLEKHO2, PLXND1, POGLUT2, POU2AF1, PPIL2, PPP1CC, PPP4R2, PRDM11, PRDM2, PRDM8, PRKCH, PRKRIP1, PRMT7, PROSER1, PRPSAP2, PSD, PSD2, PSEN1, PSMF1, PSTPIP1, PTGES3, PTH2R, PTPN11, PTPN13, PTPN14, PTPN6, PTPRE, QSOX2, QTMAN, RAB35, RAPGEF3, RB1, RBM19, RBM20, RCC1, RDH10, RDH5, RELB, REPIN1, RFFL, RHOC, RIN1, RMDN2, RNF103, RNF149, RNF152, RNF169, RNF207, RNF213, RNF44, RPAP2, RPP14, RPS6KA1, RREB1, RRM2, S1PR4, SCCPDH, SDC3, SEC14L3, SEC24A, SEPTIN6, SERPINB10, SERPINB9, SERPINH1, SERTAD3, SFXN4, SH2B3, SH2D1A, SH2D7, SH3BP2, SLA2, SLC16A11, SLC20A2, SLC25A25, SLC25A27, SLC25A29, SLC27A3, SLC28A3, SLC2A1, SLC35B1, SLC37A4, SLC43A2, SLF1, SLFN13, SLX4, SMG9, SMOX, SMPD1, SMURF2, SNAP47, SNX18, SOWAHD, SOX30, SOX6, SP7, SPAG4, SPINK2, SPN, SRCIN1, SRM, SRSF5, SSBP3, ST8SIA1, STAMBP, STAT5A, STAT5B, STK11, STMND1, STX11, SUN2, SYS1, SYT11, SYTL3, TADA3, TCOF1, TCTN1, TEX44, TEX48, TGIF1, TICAM2, TIGIT, TIMD4, TIMP2, TK2, TLNRD1, TM4SF20, TM4SF4, TM9SF3, TMCC2, TMEM200B, TMEM216, TMEM9, TMEM9B, TMUB2, TNFSF8, TNS3, TOM1L2, TPX2, TRAF1, TRAF2, TRAF3IP3, TRAF5, TRIM8, TRIP11, TRMU, TSEN2, TSKU, TTC22, TTYH3, UBAC1, UBE2R2, UCHL5, UGCG, UPF3B, USP36, USP7, VDAC1, VDR, VRK3, VSIG10, VWF, WAPL, WBP1L, WDR4, WDR81, WHRN, WSB2, XAF1, XKR5, YARS2, ZAP70, ZBTB17, ZBTB21, ZC2HC1C, ZCRB1, ZFP3, ZNF143, ZNF281, ZNF282, ZNF492, ZNF497, ZNF541, ZNF589, ZNF644, ZNF665, ZNF768, ZNF777, ZNF79, ZNF827, ZP3, ZPBP2
